Gene lists read by software from the paper's tables and supplementary files (Rummagene). Names were converted to human gene symbols, whatever the organism studied; row order is not kept.

Genes (12): MARCKSL1, FKBP10, DHCR24, COL8A1, FBN2, CRISPLD2, RPS12, ERRFI1, FASN, RPL11, HSPA5, DYSF
Column: v1.xml-Table_3-ASTROCYTE

Genes (8): DYNC1H1, AHNAK, UBR4, MACF1, KMT2C, RNF213, LRP1, MDN1
Column: v1.xml-Table_3-ASTROCYTE_1

Genes (13): FAM167A, ATP8B1, KCTD20, PDE5A, GAS1, HHIP, NR4A2, ST6GAL2, PDE7B, TFPI2, TMEM200A, OLFML3, SCUBE3
Column: v1.xml-Table_3-Unnamed_8

Genes (9): IGFN1, PDE7B, TMEM200A, CACNA1H, ITGA8, KCTD12, FST, DIRAS3, ACAN
Column: v1.xml-Table_3-MULLER_CELL_2

Genes (15): MT-ATP6, SMG1, MTCL2, MT-CO1, MT-ND2, MT-ND4, LPP, TMEM176B, MACF1, SFT2D2, MT-CO3, AHNAK, KMT2C, HECTD4, TRRAP
Column: v1.xml-Table_3-Unnamed_12

Genes (13): GUCA1C, HOXB5, BRINP2, NR0B1, TMIE, ABCC12, ATP6V0D2, PADI3, TAL1, PNLIPRP3, SV2B, KLHDC7B, ATF3
Column: v1.xml-Table_3-Unnamed_15

Genes (14): RAPGEF4, ANKRD1, CCDC152, KCNMB4, E2F8, ARHGAP40, GFPT2, GRIA3, TCN1, FAM111B, SIT1, BHLHA15, VSTM4, CSF2
Column: v1.xml-Table_3-Unnamed_19

Genes (24): CXCL2, IL11, TAGLN, EPHA7, KMT2D, SCD, GIMAP7, TMED9, WNT2, HIPK2, RPS28, SYT6, IGF2, GZMA, RNF148, HSPG2, SIX5, IFITM3, CSGALNACT1, CHRM1, NEFM, GPRC5A, TAC1, DST
Column: v1.xml-Table_4-Glia_RNA-Seq_data

Genes (23): RPS28, SIX5, SCD, GIMAP7, KMT2D, TAGLN, IL11, TAC1, RNF148, CHRM1, NEFM, EPHA7, GPRC5A, WNT2, CSGALNACT1, HSPG2, CXCL2, GZMA, IFITM3, IGF2, TMED9, DST, SYT6
Column: v1.xml-Table_4-Unnamed_4

Genes (14): AHNAK, DHCR24, RPS12, SRRM2, LDLR, FKBP10, ATF3, RPL36, VPS13B, NBPF10, AEBP1, MARCKS, HIPK2, RPS9
Column: v1.xml-Table_7-Differentially_expressed_transcripts_in_astrocytes_As_Müller_cells_MC_and_microglia_μG_after_high_D-glucose_vs_L-glucose_osmolar_control_stimulation_72hr

Genes (13): MARCKSL1, LPP, NOTCH2, TGFBR2, RPL37, TAGLN, VPS13C, FTH1, DYSF, AKR1B1, CALR, ATM, HTT
Column: v1.xml-Table_7-KEGG_Pathway_BF_p_0_05

Genes (14): FTL, PTP4A2, LTBP2, RPL41, TIMP1, AXL, INO80D, RPS20, CD276, PCNX1, FADS2, VPS13D, BIRC6, TINAGL1
Column: v1.xml-Table_7-Fold_Enrich

Genes (13): TMED9, CD44, FASN, WDFY3, BLTP1, RCN3, CALD1, TNC, RPL5, CCL2, MICAL2, PLEC, RPS24
Column: v1.xml-Table_7-Unnamed_6

Genes (13): DMXL2, RPL7, FBN1, CHPF, HM13, RPL10A, ZFHX3, RNF213, MYH10, TNS3, RPS25, COL4A1, KMT2A
Column: v1.xml-Table_7-Unnamed_7

Genes (12): FBN2, CLU, MYH9, HSPA5, SMG1, COL4A2, RPS26, DYNC1H1, RPL11, RPL7A, TPM1, KMT2C
Column: v1.xml-Table_7-Unnamed_8

Genes (12): SORL1, COL6A1, KMT2D, VCAN, RPS27, RPL13, COL8A1, FLNA, IFITM3, NAV1, RPLP1, EP400
Column: v1.xml-Table_7-Unnamed_9

Genes (11): SPEN, ITGB5, FLNB, HECTD4, RPLP2, PLAT, LRP1, RPS28, CRIM1, RPL21, CTSB
Column: v1.xml-Table_7-Unnamed_10

Genes (11): LAMP1, HSPG2, RPL22, HERC1, MDN1, PLAU, RPN1, CRISPLD2, TRIO, RPS5, EIF1
Column: v1.xml-Table_7-Unnamed_11

Genes (11): RPL29, CCN2, SCD, RPS11, HERC2, LGALS1, TRRAP, ERRFI1, MYCBP2, RPS6, IGF2
Column: v1.xml-Table_7-Unnamed_12

Genes (20): GPRC5A, FST, MT-ATP6, PC, RGS5, ITGA8, TMEM200A, SRRM2, IGFBP3, ABL2, MRC2, COL7A1, LMO7, IGF2R, ATP8B1, MTCL2, VIM, PLEC, FAM167A, ACAP3
Column: v1.xml-Table_8-Differentially_expressed_transcripts_in_astrocytes_As_Müller_cells_MC_and_microglia_μG_after_Angiotensin_II_vs_PBS_stimulation_24hr

Genes (17): ADAMTS15, TRRAP, PDE4D, KMT2C, PDE7B, MT-CO1, CPNE7, CAV1, DIRAS3, STC2, AHNAK, FLNA, IGFBP4, SCD, WLS, IGFN1, LRRC17
Column: v1.xml-Table_8-KEGG_Pathway_BF_p_0_05

Genes (15): CRISPLD2, FLNB, PLXNA3, TENM2, ACAN, BIRC6, LPP, DAB2, TTC3, BDNF, SCUBE3, MT-CO3, IL11, MCFD2, MYH9
Column: v1.xml-Table_8-Fold_Enrich

Genes (14): TFPI2, MYOCD, MT-ND2, LRP1, ITPRIP, SEMA7A, CD248, CACNA1H, DST, MMP1, FOSL2, PTPRF, CSGALNACT1, EIF3E
Column: v1.xml-Table_8-Unnamed_5

Genes (14): DYNC1H1, KCTD12, THBS1, SLC20A1, NREP, PYGB, KCNIP3, CSRP1, GAS1, NEFM, CDKN1C, FGF5, MACF1, MT-ND4
Column: v1.xml-Table_8-Unnamed_6

Genes (13): NNMT, CYP1B1, LAMB2, MAP3K2, SLC16A3, TMEM176B, TINAGL1, HECTD4, FRMD6, OLFML3, CEBPD, SMURF2, HAS1
Column: v1.xml-Table_8-Unnamed_7

Genes (12): HCN2, DDIT4, PDE5A, LENG8, ST6GAL2, HIPK2, MYCBP2, COL12A1, HHIP, SLC22A23, NOTCH3, TOP2A
Column: v1.xml-Table_8-Unnamed_8

Genes (12): ZNF423, HMGA2, RNF213, HOOK3, COL3A1, DHCR24, NPTX1, TMEM47, SLC7A2, HSPG2, LOXL3, PRRX1
Column: v1.xml-Table_8-Unnamed_9

Genes (11): TNFSF4, SLC7A5, EFEMP1, HTT, HSPA5, RAB3B, MCAM, NR4A2, ID3, SFT2D2, COL4A1
Column: v1.xml-Table_8-Unnamed_10

Genes (11): MEDAG, SMG1, EPAS1, COL4A2, SMOC1, HUWE1, IGF2, TSC22D1, PAPPA, KCTD20, RGS4
Column: v1.xml-Table_8-Unnamed_11

Genes (36): BMP1, ANGPTL4, ALOX15B, FZD4, ANGPT2, PPARD, CFH, TGFBR2, MTOR, NGFR, CXCL14, SERPINB2, AGT, ANGPT1, IGF1, IKBKB, PDGFC, LMNB2, PDGFRA, FGF2, SEMA3E, TSPAN12, THBS1, NFAT5, CXCL6, GDNF, VEGFB, ANG, CXCL12, PDGFA, IGF2, IL12A, NTN4, CX3CL1, CCL2, CNTFR
Column: v1.xml-Table_9-Diffrerentially_expressed_DR-relevant_transcripts_in_astrocytes_As_Müller_cells_MC_and_microglia_μG_after_palmitic_acid_PA_vs_vehicle_stimulation_24hr

Genes (33): TNFRSF12A, NCAM1, HLA-B, IL1R1, IL1A, ANGPTL2, IKBKE, WNT2, C1QTNF1, CCL20, SEMA3A, SERPINA5, OCLN, SIAH2, NOS1, ADM2, IL18R1, TIMP1, CXCR1, IL6R, WNT10A, BMP4, PTEN, BDNF, PDGFRB, IL10, IL34, ALOX12, EPHA2, COL18A1, SERPINE1, EFNB2, ALOX5
Column: v1.xml-Table_9-KEGG_Pathway_BF_p_0_05_for_all_DEGs_by_PA

Genes (29): PDGFRL, WNT2B, RICTOR, CSF3, ANGPTL7, EGFR, SOD2, MMP7, SERPING1, BMP6, SERP1, INCA1, ROCK2, MMP1, CAV1, NFATC1, CXCR4, ICAM3, TIMP2, CXCL5, TGFA, FZD1, IL7, IL6, CXCR2, EPHB4, SEMA4B, ICAM1, CCL1
Column: v1.xml-Table_9-Fold_Enrich

Genes (26): IFNGR2, NFATC2, SERPINB8, IGF2R, WNT7B, ROCK1, VEGFA, LOXL3, EPHB1, SERPINE2, FGF1, HSPG2, CCL8, CXCL2, NFATC4, MMP9, NOTCH1, CXCL8, TGFB1, CAV2, FN1, LOX, NOTCH2, ROBO1, EGF, TIMP3
Column: v1.xml-Table_9-Unnamed_6

Genes (26): IL33R, IL36R, NGF, CXCL3, ROBO2, PPARA, TNFRSF1B, TNF, LMNB1, SIAH1, IGFN1, MMP10, TGFBI, IGF1R, NFKB1, MMP14, MMP2, VEGFC, SEMA4A, TGFB3, CCR1, PDGFD, FGFR1, TIMP4, FGF12, IGFBP1
Column: v1.xml-Table_9-Unnamed_7

Paper: PMC10683564
